Paper: PMC7483484
Gene lists read by software from the paper's tables and supplementary files (Rummagene). Names were converted to human gene symbols, whatever the organism studied; row order is not kept.

Column: Table_4.xlsx-string_interactions_down_unfilt-Supplementary_Table_4_-_String_analysis_interactions_from_down_regulated_unfiltered_proteins
Caption: The results of the network analysis retrieved from String database software is shown in **Supplementary Tables 4**  Click here for additional data file
Genes (26): AZGP1, C4B, ECM1, HRG, SERPINA10, CRISP3, APOA2, CP, PROC, PGLYRP2, GPX3, A1BG, C1S, FBLN1, KLKB1, SERPING1, F11, CPN1, TF, ITIH3, SERPINA7, SERPINA5, FN1, BCHE, C8A, F12

Column: Table_4.xlsx-string_interactions_down_unfilt-Unnamed_1
Caption: The results of the network analysis retrieved from String database software is shown in **Supplementary Tables 4**  Click here for additional data file
Genes (21): HRG, BCHE, APOA2, SERPINA7, SERPINA5, ECM1, TF, F12, C1S, F11, CP, SERPING1, PROC, A1BG, VTN, SERPINA10, FN1, AZGP1, FBLN1, KLKB1, C8A

Column: Table_5.xlsx-string_interactions_up_unfilter-Supplementary_Table_5_-_String_analysis_interactions_from_up_regulated_unfiltered_proteins
Caption: the network analysis retrieved from String database software is shown in Supplementary Tables 4, **5**  Click here for additional data file
Genes (97): LYZ, APOE, CA1, AMBP, C3, ORM2, F9, FCN3, C1QA, APOA1, C1QB, AFM, CPN2, B2M, APOC4, RBP4, CFI, APOC3, KNG1, MASP1, A2M, APOD, CD5L, CNDP1, FGA, CFHR1, FGG, C2, IGFBP3, THBS4, PLG, SERPIND1, C6, C8B, FETUB, MASP2, APCS, ORM1, PROS1, FGB, CLEC3B, LGALS3BP, PRG2, F2, FCGBP, LUM, ACTN1, LRG1, C1QC, IGLL1, TTR, HPX, SERPINA3, PZP, SAA1, APOM, C1R, C1RL, CFHR4, C4BPA, SERPINA6, PLTP, APOB, ITIH4, APOC1, IGLL5, HBD, CRK, IGFALS, GSN, AGT, CFH, PPBP, THBS1, C8G, APOC2, CFB, ITIH2, SERPINF2, ITIH1, HABP2, PON1, CRP, APOF, TLN1, VWF, SERPINC1, HP, GC, CLU, C9, F13B, SERPINA4, APOA4, AHSG, C7, SERPINA1

Column: Table_5.xlsx-string_interactions_up_unfilter-Unnamed_1
Caption: the network analysis retrieved from String database software is shown in Supplementary Tables 4, **5**  Click here for additional data file
Genes (99): APOC1, PON1, APOA1, CFI, ACTC1, RAP1B, CNDP1, C1QB, CFHR4, C1RL, GSN, AFM, C7, CLEC3B, HPX, H4C6, ZNF534, C4BPA, SERPINF2, SERPINA1, C8G, C1QA, CFH, APOF, FETUB, C9, F2, PPBP, CD14, SELL, C1QC, THBS1, TLN1, HBD, APOC3, GPLD1, CFHR1, C3, KNG1, IGLL1, PROS1, IGFBP3, PRDX2, APOE, SERPINA6, F13B, LGALS3BP, LRG1, ITIH1, APOH, SERPIND1, JCHAIN, CLU, F9, ORM1, AHSG, C8B, C2, HP, C6, FCN3, APCS, FGB, SAA1, ACTN1, PRG2, CRK, A2M, RBP4, VWF, APOC2, APOD, HABP2, C5, PLG, TTR, PLTP, ITIH4, AMBP, IGLL5, APOM, SERPINC1, CPN2, AGT, CFB, ATRN, SERPINA3, MASP1, FGA, CD5L, APOA4, LUM, ITIH2, FGG, CRP, ORM2, APOB, PZP, LYZ
